Paper: PMC6543856
Source: Rummagene, which extracts columns of genes from supplementary tables. Genes are given as human symbols even where the study used another organism, and not in the table's order.

Column: i2164-2591-8-3-31.nxml--Antibodies
Caption: cells were identified with an RPE-65 antibody. The antibodies used are listed in the **Table**  Antibodies Used for Immunohistochemical StainingNFNSEGFAPCD68CD31CRALBPRhodopsinRPE-65*
Genes (6): CD68 ENO2 GFAP NFASC PECAM1 RLBP1
